Paper: PMC10042987
Source: Rummagene, which extracts columns of genes from supplementary tables. Genes are given as human symbols even where the study used another organism, and not in the table's order.

Column: 41598_2023_30570_MOESM7_ESM.xlsx-Table_S2-TABLE_S2_The_ENC_values_of_the_protein-coding_genes_in_the_mitochondrial_genomes_of_13_Tineoidea_species
Caption: to 39.96, indicating that the codon bias of different species is different (Supplementary Table **S2**)  Supplementary Table S2
Genes (13): MT-ATP6, MT-ATP8, MT-CO1, MT-CO2, MT-CO3, MT-CYB, MT-ND1, MT-ND2, MT-ND3, MT-ND4, MT-ND4L, MT-ND5, MT-ND6
